Gene lists read by software from the paper's tables and supplementary files (Rummagene). Names were converted to human gene symbols, whatever the organism studied; row order is not kept.

Genes (6): ABCA1, ABCG1, GAPDH, ICAM1, IL2, IL6
Column: MI2019-6710759.nxml--Gene_name
Caption: ABCG1. The primer sequences (Sangon Biotech, China) used in this study were listed in **Table 1**  The sequences of primers used for qRT-PCR in this studyIL-6IL-2VCAM-1ICAM-1LXRαABCA1ABCG1GAPDH

Paper: PMC6657610
